Paper: PMC8763652
Gene lists read by software from the paper's tables and supplementary files (Rummagene). Names were converted to human gene symbols, whatever the organism studied; row order is not kept.

Column: MOL2-16-527-s002.xlsx-Suppl_Table2-Gen
Caption: both tumor biopsies and serial blood plasma samples were available for further analyses (Fig. **S1**)  Table S1. Patient characteristics shown for all individual patients of the cohort. Table S2. Target regions of the custom target capture NGS panel. Table S3. Overview of total cfDNA amount subjected to custom target capture NGS approach as well as the ctDNA status of the individual patients at all analyzed time points presurgery, during surgery, postsurgery, and follow‐up. Table S4. Overview of mutations detected by tumor genotyping  Click here for additional data file
Genes (17): BRAF, CDKN2A, CTNNB1, EGFR, HRAS, KEAP1, KIT, KRAS, MET, NFE2L2, NRAS, PDGFRB, PIK3CA, PTEN, SDHA, SMAD4, TP53

Column: MOL2-16-527-s002.xlsx-Suppl_Table4-Gene
Genes (15): CDKN2A, CTNNB1, EGFR, ERBB2, HRAS, KEAP1, KIT, KRAS, NFE2L2, NRAS, PDGFRA, PIK3CA, PTEN, SMAD4, TP53
